Paper: PMC8632544
Source: Rummagene, which extracts columns of genes from supplementary tables. Genes are given as human symbols even where the study used another organism, and not in the table's order.

Column: fnmol-14-764756.nxml--Gene
Caption: to promoter sequences of target genes (Cadigan and Waterman, 2012; Hrckulak et al., 2016; **Table 1**)  Wnt/β-catenin transcriptional regulators in autism spectrum disorders (ASD)CTNNB1TCF7L2CHD8ARID1BADNPTBL1XR1TBR1
Genes (7): TCF7L2, TBL1XR1, ARID1B, TBR1, ADNP, CTNNB1, CHD8
